Paper: PMC12888446
Source: Rummagene, which extracts columns of genes from supplementary tables. Genes are given as human symbols even where the study used another organism, and not in the table's order.

Column: 12876_2026_4614_MOESM2_ESM.xlsx-Table_S1-Table_S1_1_171_genes_affected_by_BaP_in_immune_system_diseases_from_the_CTD_database
Genes (1154): TAL1, PSMD8, IRF4, BMF, CD28, CAT, AIM2, JAK1, ABCC2, KDM1A, NBN, FN1, EPO, LMO1, OGG1, COPA, BCAS2, VAV1, MASP2, HLA-B, DOCK2, LBR, IRF8, NOS3, KCNJ10, DUSP2, HMOX1, C2, TUBB2A, C3, SPRR2B, ITGB2, NFKB2, TREML1, CHRM2, HSD11B1, ARHGDIA, CLIC1, POT1, ANXA11, C7, CD14, DEF6, NFKBIE, CASP12, FTCD, PCNA, NUMA1, C1QA, TNFSF14, CIDEC, NOTCH1, JAG2, MAB21L2, G6PD, FGF21, LAPTM5, LTC4S, C1QC, PTCH1, PSME1, EIF4E, PLAU, PSMA5, FGL2, GFAP, GNB1, WWOX, NCF1, PIK3CA, BLTP3A, CHAT, EHMT1, NPY, NFKB1, GSDME, CD3E, TCF7L2, MMEL1, FLG, ACKR3, CNR1, BTNL2, PSMD3, MRC1, ARHGDIB, ITGA4, IRAK3, PTPN22, MPO, LEPR, PTGER3, DSG1, MSN, PSORS1C2, AICDA, DOCK8, MAP2K6, GSTM1, GLB1, RBPJ, RASGRP3, SLC2A3, GTF2I, NECTIN2, CXCL1, ID3, FAM20A, STIM1, TFPI, ELF2, DAPK1, PIK3CB, WNT10A, TNFAIP2, IL12A, CD79A, CD19, MGA, STS, FAXDC2, CTCF, MEOX1, HERC2, DDIT4, IL16, SP140, RPS6KB1, HSPA6, TBXA2R, MYZAP, SIPA1L1, HOXD4, CRYAA, SPRED2, ACTL9, TFPI2, ARAP3, PRAME, CYP2C8, CD40, RPL10, NINJ1, FGFR3, GATA2, SUMO4, PXK, ABCC5, B3GNT2, MUC7, ORAI1, ITGB6, YTHDF1, JAK3, RPL5, PTPN2, ISX, PHIP, PSMB10, CDH17, CTLA4, CBS, ZNF365, CCL5, CXCL9, CTNNA3, NEDD4, CXCR2, C4A, IL13, GSDMB, IFNG, CSNK2A1, CCDC80, BLTP3B, PTGIR, TNFRSF11A, HSPH1, IL1RN, CSF3, IDH1, ASXL3, RRAGC, STAC, TGFB1, IRAK4, CD3D, BAIAP2L1, FERMT3, MUC1, ITCH, HLA-DRA, ATP6V1B2, HSPB1, SMARCAL1, JUN, CCT7, RNASET2, CUL1, CIITA, TNFAIP3, NLRP1, IKZF3, SOX18, BMP4, ST6GALNAC5, ABCF1, KCNJ11, TLR4, WASF3, ARG1, GLIS3, FOXF1, CCL7, KDSR, CTSH, TXNIP, UGT1A1, MYD88, ABCG2, TP53, BCL10, C9, ORM1, TNFSF11, KLF4, CACNA1S, H2AC8, MMP9, ARID5B, ORM2, HSP90AB1, FBXW7, SPP1, TSHR, RAB27A, KMT2D, IDO1, CCBE1, P2RY12, ABCC8, CD44, IL22, IFI30, ADAM10, TNFSF13, OCLN, TNFSF4, HNMT, HSPA9, PRMT5, EZH2, TNFRSF14, MCAM, ILF2, USP18, PAX5, ALYREF, LCK, NR4A3, IL23A, RERE, KMT2C, PRKD1, MAP2K1, IFNGR1, PRKDC, PSG5, RAB8A, ITPR3, CYP1A1, PRL, TFRC, BCL11B, RET, NLRP12, SYK, ORMDL3, PRDM1, VAV3, SRSF9, C8B, MAFF, REL, SMAD3, POLE, CD247, CSF2, PRDX3, IL20, DNMT1, BGLAP, CTNNB1, SOCS2, KMO, BHMT, CD2, HLA-C, CAV1, HES1, BRAF, CLDN11, PTGS1, ALOX5, JAZF1, BCR, MME, CX3CL1, CORO1A, NOS1, EIF2AK4, RNASEH2C, SCD, PTPN1, CLTC, NOTCH2, PRKCD, PRKCQ, DNAJC7, PARP1, SIK1, KCNN4, CDK1, IKBKB, UPP1, DNMT3B, TNC, MS4A4A, FCRL3, SYS1, PBX1, FLT3, ZNF267, RAG1, PRKCA, C8A, TNFAIP6, LILRA5, IDH2, KIF1B, CD163, C5, PLD4, CCL19, CX3CR1, GADD45A, EGR1, PNP, BLK, LHFPL2, BACH2, RANBP1, VSIG4, LRRC8C, CLEC12A, MUSK, CD36, CPEB1, AKT1, PLCG2, TG, ANXA3, AOPEP, CLU, RHOA, IL7, CCR2, CP, MECOM, CACNA1C, TDO2, SH3BGRL2, ACE, RGMB, KMT2A, CD6, HPSE, RNASEH2A, NR4A2, BIRC3, DNAH5, CYBA, DUSP1, EMB, LCN2, MVK, FOSB, AK1, DCLRE1C, CR2, IL2RB, BCL2A1, PGM5, IL6ST, IRAK1, FCGR1A, CTSD, RNASEH2B, CXCL6, PLOD2, PROS1, PRKD2, DYSF, LRG1, CXCL12, POLG, PSME3, CXCR3, IL4R, CCL21, APOE, HAVCR2, HDGF, FADD, PACSIN2, HOXD11, TET2, IRF5, LTB4R, RCAN1, PLP1, TXNDC5, SAT1, CELF2, LILRA4, RBP3, PPBP, RAD54B, IL5RA, ZFAT, AIRE, LAIR1, CYSLTR2, DNMT3A, GP1BB, PYHIN1, ATG7, SLC39A14, PTGS2, ADCYAP1R1, CYP2E1, PHRF1, SLC14A1, DDIT3, IGSF6, GAA, HLF, ETS2, PHLDA1, NHEJ1, COPS6, KNG1, APCS, LHX2, VEGFA, IL15, TNFAIP8, HOXD10, TSLP, RHOBTB1, KIF3A, PKM, CDK17, NAT1, PPP2R5C, CLDN5, PSMD6, FOXO3, SRF, ALK, FAS, MTR, DGKQ, CD79B, CRBN, XRCC1, GRK2, SEC31A, AQP4, EHMT2, PAG1, PRDX4, PAX4, NUP98, HSPA5, CAMSAP1, EIF4EBP1, PSMC3, MLLT11, ITGA2B, C1QTNF6, PECAM1, RBM47, LIG4, KLHDC8B, IKBKG, TERF2, CXCL14, NT5C2, TRPA1, WIPF1, MTHFR, F2, ISG15, ERG, UGT2B17, SLC39A4, HLA-G, HLA-DRB5, ALOX12, CFI, SLC19A1, FOXP1, CCND3, WNT3, ANKRD55, MEX3C, EDN1, CCL22, CFP, ACP3, CCL17, PDE4B, MAML2, PLCG1, METTL3, BNIP3, ARNT, POSTN, EIF3B, EIF6, LEP, CST1, ICOS, ITSN2, ARHGAP4, IL2RG, CFH, TCF3, CD274, MMP2, UNG, TNFRSF1A, SLC15A4, XIAP, IL1R1, FOXP3, MBL2, S100A8, TLR3, SH2D1A, RPS6KA1, A4GALT, BBC3, LMO2, CAV2, PRC1, TP73, RNF19A, STAT1, TLX1, IL7R, LY96, GPRC5A, MALT1, ABCC3, CXCL8, PPIB, SMARCA4, HP, RAB32, NAT2, IL19, CD69, LPP, VHL, HRH1, IFNAR2, FYB1, APOBEC3A, SH3KBP1, IL21, PTK2, ALDH2, CD244, CSK, MAZ, INS, CD226, VDR, RBX1, ADRB2, C1GALT1C1, ABCC4, CDC42, TPO, SIGLEC6, AVL9, FCHSD2, PMP22, PPP2CA, PDE4D, GPR183, DUSP4, PRPF8, CDKN2A, GRPEL1, CHEK2, CD8B, IL5, HELLS, ETS1, VNN2, COMMD1, HNRNPA2B1, BGN, IL4, C4B, HAPLN1, MAGT1, HLA-DRB1, TNFRSF4, AK2, HSPD1, ACRBP, ACAN, AIFM1, DHFR, MAPK1, BIRC5, AFF3, NLRP3, HBEGF, CCDC86, MS4A1, TMPO, SIRT1, CCR4, FCER2, FOXD3, BLNK, CRYBB2, ASRGL1, NLRC4, CFHR5, MMP12, CMTM2, MTHFD2, HDAC1, TREX1, EPG5, STK4, SYNGR1, ITGA6, TNF, CISH, AHI1, MCL1, KDM4C, HOXD13, IFNL3, DDX3X, KCNJ15, SP110, CDHR3, CCL2, CHI3L1, TENM3, MYLK, RNF103, JMJD1C, ASAP1, SOD3, ITGB5, WDR36, ADIPOQ, AQP9, KIR3DL1, JARID2, LRRC8A, APOA1, VPREB1, CCR1, CCL8, SHMT1, CREBBP, ICAM1, TNFRSF1B, POU3F1, ADCY2, TBX21, VCAM1, CCL11, CYBB, GMPR, IKZF1, PLAT, TNIK, CTPS1, ZFAND3, NOM1, RAD50, PPARA, SPI1, SERPINE1, KIF15, LYST, CD8A, F13A1, HLA-DQB1, KIT, CLEC16A, BAG3, PTTG1, STAT5B, GRIA1, IGF1, FOS, SOD2, NSD2, ASPG, GLI1, POMC, MDM2, ATP6AP1, LAMTOR2, SPARC, CTTN, TMSB10, IL18, TCF7, PADI4, ITGAM, CALCRL, TNFRSF13C, BANK1, EAF2, ALKBH5, CLEC4A, CD40LG, TFDP1, CXCL2, RAD54L, CALD1, PLEK, TAP1, ZEB1, IL1R2, CHD3, RANBP2, HNF1A, TGFB2, CFB, IL10, ZFP36L2, SELE, CREM, IL33, SOD1, R3HDM2, ULK4, HLA-A, U2AF1, SH2B3, LRBA, ADGRE2, DDX6, TRAF6, MS4A6A, SNRPD3, ADORA2A, IL27, CCL24, CD27, ACOXL, SLC22A4, CCL3, ITK, F12, TIMP1, GNA13, RBL2, MBP, MGARP, C6, STAT3, PMAIP1, FOXN3, FCER1A, CCN1, SLC43A3, ST6GAL1, CD86, FOSL2, CXCL10, KNSTRN, PTHLH, PRKCB, IMMP2L, CD83, MTOR, MCM4, SLC11A1, CDK6, NABP1, SERPINA1, HSP90AA1, PF4, GRIA2, LYN, AGT, LPA, COPS5, AGER, CBLB, GATA3, FCN3, ST6GALNAC2, B4GALT5, SLC22A16, TLR5, CDKN2B, SIGMAR1, LBP, BRD9, EMG1, KIF5A, HLA-DPB1, PSMC5, VCP, CLDN3, EXTL3, LPIN2, F8, MARCKS, KAT6B, STAT2, TAGAP, PSMA4, TNFSF8, TNFRSF11B, HTR2A, PER1, H2BC8, C1QB, CBX7, METTL14, HCK, ABCB1, TTLL5, PML, EBF1, P2RX7, PTGER2, CD96, TOPBP1, BCL6, NOS2, CDKN1B, HRAS, FBXO6, UNC119, IGF1R, CYP1B1, SALL3, TERT, FCGR3A, IL31, CSNK2B, FKBP5, ADAR, ETNK1, BTG1, CD58, PRF1, CFLAR, FBL, AREG, PNPLA6, IL12RB1, TSHB, KLHL6, STAT6, FYN, ELMO1, LEF1, PIK3R1, IPO7, IFIH1, OLR1, HPX, PLAUR, VWF, GGH, PGM3, NFKBIA, EPHB4, GSK3B, CLDN18, RASGEF1B, QPCT, MERTK, IL33R, AHR, CCR9, EGF, CCL4, ALDOB, CD5, PRTN3, CCND1, PCNX3, CD3G, CXCL5, MIF, ETV6, EOMES, IL21R, HLA-DQA1, NFKBIL1, IL12B, BCHE, MTSS1, TAF9, XBP1, GTF3A, ZMPSTE24, FOXM1, PCYT1B, CNTN3, TWIST1, ANKRD9, PLA2G7, YY1, ACP5, MAN2B1, CFHR3, TNFRSF10C, OVOL1, CARD11, NCF2, ENO1, PTGER4, CCL20, SELP, CNR2, MAP2, SFPQ, IL32, BLM, VEGFD, PRDM14, CLDN4, NQO1, RUNX2, MS4A2, ABCA6, FPGS, COXFA4L2, SLC25A12, CYP1A2, TNFRSF8, IGFBP3, CCR5, FARP2, GC, PDCD1, DEFA5, RAN, CCN2, ADCY7, PPARG, MXD1, CCR6, GSTP1, NPSR1, BEND2, NUP88, PIM1, PIK3CD, NUP214, NRG1, SCGB3A2, COL1A1, WAS, ATG5, IRAK1BP1, KRAS, NUAK1, PRNP, NCF4, IL2RA, MLH1, SLC39A1, P2RY8, TLE3, SERPING1, CLPTM1L, CSNK1A1, C1S, HMGCR, PTPRC, IKZF2, PTPN6, IRF7, NFE2L2, SF3B1, PTGIS, MAPK8, PSME4, ADA, BAX, GNG11, ABL1, RAC2, BCL2L1, THBS1, CDKN1A, IL17A, BCL2, CCR7, IL6R, RGS1, BTG3, NOD2, ZFC3H1, TLR7, IL9, RAPSN, CLDN7, AURKB, CXCR4, TRAF1, CDCA7, RASGRP1, MAD1L1, ADAMTS13, NEDD9, IPCEF1, PTGDR, ZAP70, ODC1, GSTT1, RNF168, B3GNT9, BIRC2, SKP2, MYC, OSM, CASP10, CCR3, BTK, BDKRB2, SMS, TNFRSF13B, IL17RA, TNIP1, MOG, ARHGAP29, CRP, EIF4A1, SF3A3, CTSC, LYL1, MYB, IGLL1, HSD11B2, ARG2, DUSP28, FOXN1, NAMPT, TIMP3, ARTN, FASLG, CUL4A, PON1, ZBTB24, ATM, IL1A, FCGR2B, CASP8, GIN1, BMP6, MMP10, HLA-DRB4, KPNB1, PC, RANGAP1, IL1B, GART, EPHX1, CCT3, CFD, TAC1, IL6, LMNA, HCLS1, DERL1, CXCR1, GDF5, CAPN14, HLA-DQA2, CEBPE, KRT19, COL2A1, RORC, POLB, CD4, MYCN, PLA2G4A, PSMB4, PSMA6, RB1, STAB1, B2M, OPRM1, PLK2, PIEZO1, PHF6, DNASE1L3, PLB1, CCT6B, RELA, TYMS, EIF2AK3, PIK3CG, PDPK1, SOCS1, RAP2A, GRK6, CFHR1, DDX1, TLR2, MMP1, VNN1, CORO1C, CNOT3, CASP1, ERN1, CD81, ATF7IP, ALB, SAMHD1, SLC7A5, PTGDR2, IFNGR2, XPNPEP2, STAT4, RUNX1, LARS2, IL2, PTEN, PRKG1, FCGR3B

Column: 12876_2026_4614_MOESM2_ESM.xlsx-Table_S2-Table_S2_1_463_genes_associated_with_PBC_from_the_GeneCards_database_Relevance_score_7
Genes (1457): BIRC2, PNPLA3, SEC63, DSG1, LAMP1, WRN, GATA2, TAB2, CCL3, IL17RA, UGT1A7, ITGB3, RYR2, FGFR4, HSP90AA1, SCT, CHIT1, PSMB9, FTH1, ABCA1, NCF1, BCAP31, CFB, PDE4A, CCR6, EP300, ACKR2, LYZ, NFKBIA, DNAAF2, LRP5, FUS, ERN1, DNASE1L3, ATP12A, FBN1, RUNX1, STAT1, MMEL1, ORM2, BLNK, IGF1R, NPPB, BICC1, STAT2, CUTA, COL3A1, DLST, CEACAM3, SNCA, HNF1A, JAK1, PROM1, SLC38A3, BECN1, NCAPD2, CCL21, PDGFB, ACTB, ABCD4, EMD, ANXA2, MAPK9, MRE11, CRP, NCAPG2, IL2RB, AREG, RAF1, CCL24, CASP9, SBDS, ALB, NPHS2, TAP1, TNFSF14, TTC21B, OCLN, NOD1, NHERF1, NOTCH4, RASGRP1, DYNC2H1, NEFH, LYST, HIF1A, BRD2, SOX2, THY1, INVS, TPO, CEP41, ADRB2, COL2A1, UNC119, RBCK1, AQP2, DPP4, CCDC40, B9D1, SLC11A1, HSPA5, SST, ABCG1, CDC42, NPHP4, F2R, CD24, BMP4, B9D2, NOTCH1, POLR3C, SCTR, C3, ABCB7, RNASEH2A, WT1, KRT20, ACRBP, YAP1, NPM1, IL9, CCR1, HRAS, ODAD3, FOXP3, DZIP1L, DRC1, PTPN1, SERAC1, ALG1, IRF8, CYS1, HLA-DPB1, PTK2, ENTPD1, XPR1, ALG12, NPHP3, CCR9, CLDN16, WIPF1, CCNO, THBD, LYN, NFE2L2, TGFB3, NGF, RYR1, ALK, CCNB1, VIM, STK4, SLX4, YBX1, PCNA, TSHR, C1S, KLHL12, DEFB4A, LEF1, APOE, CTSL, TLR7, C5, IL2RA, EDNRA, TNF, DSP, FOS, CD44, SLC7A7, CASP10, MX1, RORA, CNTNAP2, PTPN3, RUNX2, GATA1, ABCB11, CD58, ALG8, CXCR1, CYP1A1, TRAF1, GPT, ARL6, ROS1, AGER, STK11, TGFBR2, PLAUR, DNAAF1, NEU1, EPCAM, BBS7, LEP, H3C12, GRN, CFP, RNPC3, KIAA0586, PEPD, TAP2, IFNA2, BBS9, TMEM231, F2, ODC1, TTR, PKD1, SHBG, PIK3CG, IFNGR1, BRAF, ATP7B, HCK, TCF4, PIK3CA, CFH, TIMP2, GRB2, RELA, CD82, TRPS1, CD59, S100A4, CEP164, DMBT1, EIF2AK2, CCK, IL18, NUP210, SNAI2, DNAAF19, IKZF3, NISCH, GUSB, REN, MT-CYB, COPB1, MICA, CYP7B1, PTPRC, BMP6, GALC, HHEX, BBS12, HSPG2, CXCR3, TNFRSF14, NRP1, SRC, IMPDH2, GGT1, HSPB1, IFNA1, XBP1, NTS, WAS, MB, NTRK2, MUC5AC, IL4R, OXA1L, MMP9, SOD1, APOA1, HSP90B1, DVL1, CHGA, ADD3, RORC, CD8A, SP110, LEPR, XRCC2, SETD2, IFIH1, CD86, PCCA, MDM2, ODAD4, PGR, PLA2G2A, ABCG8, TRAF6, COL4A3, IKZF1, CRH, SDHC, HLA-DRA, CHEK1, DNAAF4, TSC1, MYOD1, MAG, NR5A2, ADAMTS13, XRCC5, CDH2, SULT2A1, AHSG, ITK, TUG1, CCND3, PTMA, CLDN4, IFT46, ABCG5, CDK2, SOCS3, COMP, CFTR, DNAAF11, TTC7A, CBX5, CYP1A2, XPO1, POU2AF1, CALCA, HLA-DQB2, MMP13, APOC3, TRAF3IP2, ARRB1, TNFRSF13B, GANAB, IL23R, SKIC3, FLT1, TRPV4, ZMYND10, FCGR3A, TNFRSF25, TGFB1, TNFAIP3, G6PD, DRC4, FGFR1, NPHS1, CR1, BCL3, LSR, TNFSF15, SLC30A10, ERCC4, MPO, IL16, VCP, SOCS1, HFE, HLA-DPA1, VEGFC, EPAS1, TLR2, GAS1, HDAC2, PRKACG, TNFSF10, TCF7L2, TSPO, FURIN, LPIN2, COG6, SMAD7, CD79B, FLT4, RHD, STAT3, TRIM32, CCR8, NKRF, ATG5, SPI1, CTPS1, LIF, LACTB, NOTCH3, ALDH2, AHI1, PPIG, IFT88, CTLA4, NF2, CDC25A, PDHX, HDAC9, GSTT1, CPN1, HP, CYP2E1, HMGB1, BAAT, HLA-E, CDKN2A, FOXN1, GYG1, TYMS, MATN3, CXCR5, KRT17, PTPN22, NTF3, CCR4, FTO, CDKN1B, CFAP300, LGALS3BP, RAC2, TIMP1, VAV1, C1R, MAPK14, TMEM67, ZNF423, GSDMA, LIG1, AAAS, KIF3A, SLCO1B3, BRD4, APOL1, WDR93, MECP2, FANCL, SELE, TCTN1, TSC2, LPL, CST3, CDH1, ITIH4, GSDMB, PCNT, CYP24A1, CD47, CTSD, RNASEL, FGF1, XDH, CBL, PECAM1, IFT56, ADA, SHC1, FMO3, A2M, CAV1, RAB27A, GSTP1, TYK2, CD68, IL10, FTCD, RHOD, MME, NLRP3, PSG2, CCL20, TSG101, PRKG1, PDP1, GAPDH, ANK1, KEAP1, SLC6A3, CYP27B1, PINK1, TNFSF8, GNRH1, MBL2, RARA, BAX, IRF5, INPP5E, GPR35, GDF15, UTP4, GCK, CENPB, DKK1, EPO, KLRB1, STUB1, EZR, MTHFR, HAVCR1, BBS2, PTPN11, CEBPA, MUC1, IL7R, ENO1, RFX1, SREBF1, GPR161, PYY, TNFSF11, BTNL2, CTSS, STXBP2, FAS, CXCL13, SAMHD1, OPTN, KCNJ11, ORMDL3, SMO, CDKN3, PON1, NEK9, SLC51B, CHUK, NRAS, SOD2, FANCG, HNF4A, GATA4, HMGCR, SPARC, ENPP2, TGFB2, TNFRSF6B, CSF1R, CIITA, HLA-DRB1, SPAG1, MTR, FAT4, RASSF1, POLE, MUC16, PLG, SGK1, PRDM1, MT-CO1, RSPH9, SOX10, ZMPSTE24, CCL25, GPBAR1, COMT, ENO2, DNAL1, ICOS, PKM, RETN, VDAC1, TTF2, ICAM1, FBXL4, ADAR, KIT, HGF, CD4, IFI27, SEPSECS, BRCA2, MAP3K7, DRC2, SERPINA3, PTEN, BUB1B, MYC, CSPP1, CFHR5, RAD50, KAT2B, WNT3A, VIP, IDO1, SLC2A1, PRKCSH, LCN2, CFAP298, KRT7, IFT54, NLRP1, ROCK1, MMP2, ITCH, SLC4A2, RAD51C, AQP1, PDX1, NPHP1, LMNB2, PIK3CD, ARNT, RO60, TLR3, PDGFRB, IL21R, IL1A, ACTA2, NUP98, SKP2, PPARGC1A, ITGAV, SPP1, TFF3, CR2, VANGL2, DNMT3A, TNFRSF4, ANXA1, TEK, RET, HNF1B, CFAP418, BLM, XIAP, IL1B, THADA, UGT1A10, FN1, ELANE, MED12, NR3C2, CLEC16A, IL36RN, ATP7A, PSTPIP1, MEN1, TREX1, TMEM237, MANBA, CBS, MMACHC, KNG1, TP53, IL18BP, CDK1, PTPN6, GAST, TET2, ARID3A, CCL5, MYD88, ADCY5, KRT5, ANPEP, AQP5, ETV6, CXCR4, GZMB, ERBB2, MST1, MAP3K1, MT-ND5, TG, SOX9, PKD1L1, IGFBP1, FADD, IGF2, XPNPEP3, EZH2, ING4, DROSHA, ARG1, TNFSF13B, NR1H2, H3C13, SELL, IFT80, ABCD1, XRCC6, TMPO, ASPH, C3AR1, IFNAR1, BCS1L, TSLP, FGFR2, ITGAM, ACTA1, LAMP2, MT-ND1, WNT5A, GSK3B, KLB, GBA1, ATP8B1, PCSK9, RAC1, ADIPOQ, TECRL, HNRNPA1, DNAI1, ETS1, EYA1, STAT5B, PRKCD, RIGI, KIF12, TREM1, SCARB2, MC1R, EGR2, GHR, IL6R, FANCF, MKKS, CCR2, PEX19, RAD51, PLAT, TLR4, CISH, CASP3, GAL, CYP2D6, RPGR, KCNN4, SHOC2, CCDC39, MYH14, PTPN2, LGALS3, ANGPT2, COL1A2, PRKACA, SQSTM1, CCN2, CHAT, IL2, THPO, SMARCAL1, NQO1, ECM1, ATR, PODXL, HDAC1, TERT, RBPJ, EIF2AK3, GSTM1, JUN, MAP2K1, TNIP1, PCSK1, CASP1, SP100, TCN2, FSCN1, IL27RA, ZPBP2, HGSNAT, SMPD1, TNFRSF9, SLC51A, FGF10, CD34, PKD2L1, RHOA, TGFBR1, S100A1, CD36, APEH, ITGA2, CFLAR, TAB1, TGFA, NR1H4, WDR83OS, RELB, TMEM138, UCP2, CD226, IRF1, FANCA, MYH9, HBB, DOCK8, RFX5, EVC2, TH, VPS13B, BCL6, FABP6, IFT140, BSG, IL2RG, HSPA6, FOXO3, FANCC, DNAH5, SHH, HLA-A, NFKB2, CHD7, ARL13B, DDR2, PPARD, TLR9, WHRN, FGF2, FCGR2A, S100A6, TFF2, ITPR3, TBCE, DLG5, DHFR, MEFV, MSN, ZFP36, IL1R1, SPIB, BBS10, REL, ABCC3, TNFRSF1A, UNC13D, TLR5, ANXA5, CCL11, IL17F, GFAP, PRNP, SYK, HLA-G, C9orf72, TFAP2A, CYP1B1, NBN, CTSF, FANCM, CETP, ABCB1, AMH, GATA3, IRF7, SLC39A8, PML, USF1, TRAPPC10, TCF3, RSPH3, MAPK8, MCM4, RAPGEF3, BCR, ATG16L1, BCL2L11, CD1D, CYLD, SLC17A5, CXCR6, OSM, DUSP1, IRF3, NOTCH2, FANCI, MMP3, LTF, AR, CEACAM6, BMP7, KL, HLA-DQA1, CLU, S100A9, CASR, KIF7, LAG3, BCL10, MUC4, NOS1, CNR1, DKC1, LRBA, CYP7A1, HLA-DQA2, SLPI, ENG, SPAG17, PRKACB, NOS2, GALNS, KCNJ10, LIPA, F3, ACVRL1, LMNA, PRKN, PNP, CFAP221, SCNN1B, NPY, CYP27A1, TBK1, LOXL2, CD6, IGLL1, ATP4A, DLG4, ZFYVE19, CALR, CXCR2, PRL, TREM2, LYRM7, AFP, MAOA, ERCC2, RFXAP, CP, CTNNB1, APP, CXCL9, BMAL1, REG1A, RPL11, ERCC3, EPG5, PYDC1, SMAD2, IFT27, KDR, APOH, ABCC2, LAMB2, NR1I2, MERTK, IL13, SEC14L2, KCNN3, VDR, EXTL3, CC2D2A, NTRK1, SMAD3, GCG, SLC22A4, INS, PIK3C2A, GLUL, KRT19, PTK2B, ADCY6, CSK, RHO, H3-3B, CCR7, SLC1A2, GLI1, BAP1, TBX1, EGR1, HLA-DQB1, CD80, STAT5A, FCGR3B, PKD2, ESR2, IFT52, THBS1, SPRY4, AKT1, NR1I3, CCBE1, MMP1, CD40, ANKS6, SMARCB1, EDN1, CD81, ALPL, ACAN, WDR19, S100A8, EGF, VCL, DNAH11, TNFRSF11B, IL12RB2, ID2, PARP1, BGLAP, TRIM21, GC, BPI, BDNF, KMT2D, CCL4, PLAU, CREB1, SLC12A1, FASLG, CD28, CCR5, LDHA, IL10RB, VAMP1, CDK6, CDKN1A, YY1, HDAC6, CSN2, BLK, SCARB1, IL4, CYCS, IFNB1, SELP, NPPA, AVP, BBS1, PRKCA, CELSR1, MMP14, MYOC, CDX2, IRF2BP2, SIRT2, RUNX3, SOST, SLC39A4, NOS3, NF1, MUTYH, P4HB, HPRT1, POU5F1, RPL5, SCN5A, CYP8B1, CD46, DLD, PARK7, ADAM17, APC, JAG1, DNAH1, UCHL1, C4A, CDK4, AIRE, ADCY10, DDIT3, PRF1, CD27, ATF6, PRKDC, BMPR2, TXNIP, PIK3R1, DENND1B, IL12B, SSB, LCP2, SIX5, PRKCB, CSF3, MAF, COL1A1, PAX2, GPC3, RPGRIP1L, CD79A, TRAF3, KRT14, DAW1, IL6ST, CYP19A1, FCRL3, ESR1, LGALS4, AP2M1, CXCL10, GHRL, DGUOK, TNPO3, VCAM1, SCNN1A, HSPA4, SEMA4D, MSTN, PKHD1, LTBP3, PDGFRA, RDX, UGT1A1, POSTN, FCGR2B, MITF, FLI1, ELN, RFXANK, PSAP, AXL, SMARCA4, RIPK1, PDCD1LG2, TFRC, POLG2, COL4A4, ITGAL, INSR, IRS1, OSMR, WDR11, IL6, PDCD1, AOC1, EBAG9, IL22, ERCC1, DZIP1, KLF6, DNAH8, AGT, HYDIN, GALT, GPI, FOXF1, RPS6KB1, WRAP53, BTK, SSTR3, BBIP1, CAMP, IL5, PTGER4, SIRT1, CD55, STIM1, DPP6, TNFRSF12A, ATG7, KIF3B, SYP, HLA-B, CEACAM1, CTCF, VWF, TTC8, IFT20, BCL2L1, ITPR1, BIRC5, IL15, PMM2, CD14, RANBP2, CPLANE1, MUC6, IL3, SLC35A2, PSMD13, BRCA1, IGF1, CAT, COL4A1, BBS4, DEAF1, MBP, E2F1, ABCG2, PSMB8, CASP8, ATM, SIRT6, S100B, BCL2, TP73, IFT122, SEC61A1, ISG15, AGRN, TARDBP, IFT43, B2M, TULP3, SMAD4, PRSS1, UNC93B1, AOC3, SLC10A2, IL12RB1, FUT2, MCL1, DNAAF6, LRP1, BIRC3, CD163, ADNP, MET, TAFAZZIN, MAPK3, RASSF5, STX11, KCNA3, HLA-DMA, AGA, EGFR, NAT2, FLT3LG, JUND, TBL1XR1, CD40LG, TGIF1, HLA-DRB5, GTF2H5, SERPINE1, SNAI1, PTGS2, VTN, TCF7, LTBP2, LTA, IL33, ANGPT1, SP140, NEK8, SEMA3E, IKBKG, MMP7, COG7, MAPT, DNAI2, TCTN3, NTHL1, LBR, TOR1A, PHB2, TRPV1, SERPINC1, TNFRSF11A, H3-4, CTSB, SERPINA1, SLC2A2, DNAJB1, DAPK1, ITLN1, FGF19, FGF7, TJP1, CXCL12, SDCCAG8, LAT, PRKD1, SKIC2, PIN1, CD274, MT-ND2, NCAM1, MTOR, DNAAF5, TMBIM6, MYB, CCNA2, AHR, KRT1, OGDH, TFF1, MKS1, LDLR, GLB1, LOX, GLIS2, JAK2, IL21, CX3CR1, TPI1, KRT8, COL18A1, SP1, STAT4, IFT74, DNAAF3, CYP2C19, TIMP3, NEK1, CYP2C9, ACTC1, ODAD2, IQCB1, MICB, SH2B3, RAG2, ARL3, SLCO1B1, MAN2B1, CYP3A4, VIPAS39, MMUT, DBT, TCTN2, SPTAN1, CCND1, MAPKAPK2, UMOD, ITGA6, TJP2, CEBPB, NFATC1, IL17A, CEP290, CEL, POGLUT1, H3-5, LTBR, FLNC, CHI3L1, CAMK2G, TGM2, HSD11B1, SPINK1, STAT6, LIG4, CEACAM5, DLAT, IL7, USP53, ALPP, MIF, TAPBP, TNFRSF10B, OPRM1, IDH1, PTH, MAPK1, ATP6AP1, CYP2B6, IL12A, LMNB1, SON, LRRC8A, CFC1, NTN1, CLDN1, CARD10, GPT2, CHD4, MYH7, IFT172, ITGA4, PBRM1, SLC1A3, PIGR, SCNN1G, DPM3, FOXO1, GLI3, HAMP, CSF1, NR3C1, PALB2, ADA2, LRRK2, PPARA, DCDC2, AVPR2, SLC22A5, KITLG, CA2, CD19, KRAS, NME8, EEF1A1, ITGB2, CFI, PPM1F, TNFRSF1B, PIK3CB, HAX1, VPS33B, PNKD, ACE, ALMS1, RPL26, KLRK1, GJA1, HSPA8, DNMT3B, TMEM107, ODAD1, DNMT1, MKI67, CXCL8, FHL2, IFNG, TNFRSF10A, NFKB1, POMC, BBS5, IL23A, FNIP1, VHL, RAG1, RECK, HMOX1, CNR2, HSPD1, UGT1A4, CRB2, TIGIT, NR0B2, PAX6, OFD1, FGF23, DICER1, SLC10A1, CEP83, NOG, BRIP1, PRTN3, CLN3, MR1, SLC37A4, IGFBP3, RSPH1, ABL1, NOD2, KRT18, AGTR1, ITGB1, TMEM216, CREBBP, ACP5, CALM3, IKBKB, AICDA, IL32, RSPH4A, CTSG, TNFRSF13C, TYR, TFAM, DAND5, MUC2, SUOX, PPARG, COL4A5, C4B, ABCB4, CCL2, FANCD2, MADCAM1, ABCC4, RAB8A, ATXN2, APOB, WDR35, HLA-C, TALDO1, PXDN, IFNAR2, MSH5, IL1RN, SUN2, MVK

Column: 12876_2026_4614_MOESM2_ESM.xlsx-Table_S4-Unnamed_2; 12876_2026_4614_MOESM2_ESM.xlsx-Table_S4-Unnamed_3; 12876_2026_4614_MOESM2_ESM.xlsx-Table_S5-Table_S4_The_causal_relationship_between_BaP_target_genes_expression_and_PBC; 12876_2026_4614_MOESM2_ESM.xlsx-Table_S5-Unnamed_3
Genes (363): IL32, STAT2, CD28, PLAT, CD81, HLA-DQA1, MYD88, DNMT3B, PPARG, CASP8, LEP, GLB1, DNMT1, HCK, IL6, MAP2K1, RELA, ABCC2, SLC39A4, CYP1B1, ABCC4, IL7R, IL2RA, EIF2AK3, CTPS1, CD4, CD36, VDR, CNR2, ITGB2, SAMHD1, PTK2, VCP, CD27, CCND3, RUNX2, C4B, STAT4, ENO1, EPG5, BAX, HLA-DRB5, CFLAR, CD6, DDIT3, TMPO, AHR, JUN, BIRC3, IDO1, HSP90AA1, RAC2, HSPB1, NUP98, SP110, CD8A, TP53, CSK, TLR4, CXCR2, IDH1, IL12RB1, CXCL9, BMP6, TNFRSF1A, STK4, CLU, FCGR3B, TNFRSF13C, RANBP2, HMGCR, CCR9, STAT3, SKP2, PIK3CD, BCR, CCR4, SIRT1, SLC22A4, FOS, TYMS, KIF3A, S100A8, ITCH, FTCD, PTPN2, KCNN4, CR2, NOS3, NFE2L2, EZH2, NQO1, MMEL1, TNFRSF11A, SPP1, HLA-DQB1, CBS, ICOS, IL18, HSPA6, IL2RB, SLC11A1, STAT5B, PRF1, IRF5, LEPR, CD44, SMARCA4, B2M, IGF1R, BCL6, MTHFR, CD58, CTSD, NOTCH2, CCR5, BIRC5, TNFSF14, IL7, SOCS1, TAP1, PTGS2, CXCL10, IL10, NFKBIA, HLA-DRB1, MCM4, MPO, BGLAP, PRKCA, ACP5, TNFAIP3, CDKN1A, ORMDL3, PTPN1, DAPK1, IL1R1, PLAUR, NFKB1, MAPK1, HLA-DPB1, EGF, CFH, FADD, IKZF3, ITGAM, MMP1, HLA-C, CASP10, FN1, CXCR1, SMAD3, THBS1, SPI1, TREX1, AKT1, ICAM1, MBP, IFNAR2, HLA-A, DUSP1, ITPR3, FASLG, ARG1, STAT6, IL15, ERN1, ARNT, TNF, RAB8A, GSDMB, TNFRSF14, CTNNB1, ETV6, CNR1, PRNP, SPARC, XBP1, TPO, MUC1, SYK, C5, LMNA, BLM, VWF, MAPK8, ACRBP, CX3CR1, ADA, CYP2E1, IL16, HSPA5, CDK6, MCL1, EDN1, IKZF1, IFNGR1, ADAMTS13, LYN, TSHR, GFAP, IL6ST, TCF7, MYB, NOD2, BCL2, CCR1, TIMP3, KCNJ11, C3, TNIP1, ACE, TNFRSF13B, HLA-B, POLE, BCL2L1, IL1RN, CCND1, CD274, RBPJ, CASP1, MTR, DHFR, MTOR, PRKD1, CLDN4, TGFB2, HMOX1, NOS2, BCL10, C4A, KCNJ10, IKBKB, ABCG2, PML, MME, MYC, CD86, CCR2, GLI1, NLRP1, RASGRP1, PTPN22, ISG15, TCF7L2, CDC42, NLRP3, REL, PTPRC, HLA-DRA, ITK, CTLA4, AHI1, ITGA6, MIF, MDM2, CLEC16A, IL12A, WIPF1, IRF7, MMP9, DNMT3A, PARP1, POMC, MVK, HLA-G, ATG5, CTCF, TLR2, ADAR, KRAS, TET2, ABL1, CCR7, TNFSF8, GSTM1, NCF1, TRAF1, ETS1, CD79B, SMARCAL1, LPIN2, CCR6, DOCK8, CCN2, STIM1, GSK3B, ADRB2, PNP, VCAM1, BMP4, SERPINE1, IFNG, CHI3L1, BLK, IL21R, ORM2, ITGA4, CDKN1B, STAT1, HP, PIK3R1, PRKCD, IL17RA, SP140, RORC, ATG7, LRRC8A, HNF1A, LBR, TLR3, CD40, IGFBP3, CXCL8, TFRC, JAK1, ZMPSTE24, ATM, GSTP1, RAD50, MAN2B1, CDKN2A, PRKCB, CAT, PLAU, NBN, ABCB1, FAS, TNFRSF1B, TRAF6, CD14, VAV1, GATA2, PIK3CG, ABCC3, RAB27A, RET, CIITA, DNASE1L3, MERTK, LRBA, PRTN3, IL6R, ALDH2, FCGR2B, TG, PPARA, IGLL1, AGER, PIK3CA, SELP, SH2B3, PTGER4, ODC1, HRAS, SERPINA1, RNASEH2A, SOD1, IL4, FCRL3, CD226, IL23A, HLA-DQA2

Column: 12876_2026_4614_MOESM2_ESM.xlsx-Table_S6-Unnamed_2
Genes (29): CD274, TNF, IL6R, CD58, ENO1, CTLA4, SH2B3, IL12A, MMEL1, IFNAR2, IL12RB1, FAS, RASGRP1, CYP2E1, KCNJ11, CCR6, IL2RB, FOS, ICOS, SMARCA4, CD226, ORMDL3, GSDMB, FCRL3, PML, IL21R, IKZF3, IL7, CDKN2A

Column: 12876_2026_4614_MOESM2_ESM.xlsx-Table_S7-Unnamed_2; 12876_2026_4614_MOESM2_ESM.xlsx-Table_S8-Table_S8_The_causal_relationship_between_BaP_target_genes_methylation_and_PBC
Genes (17): PML, CD58, CD274, KCNJ11, FAS, CYP2E1, SH2B3, RASGRP1, CCR6, IL6R, IL2RB, FCRL3, ENO1, CD226, IL7, IL21R, SMARCA4

Column: 12876_2026_4614_MOESM2_ESM.xlsx-Table_S9-Unnamed_2
Genes (9): CCR6, CD58, RASGRP1, SMARCA4, IL6R, FCRL3, SH2B3, IL21R, KCNJ11

Column: 12876_2026_4614_MOESM2_ESM.xlsx-Table_S10-Unnamed_2; 12876_2026_4614_MOESM2_ESM.xlsx-Table_S11-Table_S11_The_causal_relationship_between_BaP_target_proteins_and_PBC
Genes (6): IL6R, FAS, CD274, IL2RB, FCRL3, CD58
